Paper: PMC12823567
Gene lists read by software from the paper's tables and supplementary files (Rummagene). Names were converted to human gene symbols, whatever the organism studied; row order is not kept.

Column: 41467_2025_67491_MOESM1_ESM.pdf-5-Otx2
Genes (6): CRX, GSC, SOX7, SOX6, SOX3, SOX4

Column: 41467_2025_67491_MOESM3_ESM.xlsx-Table_S1-Unnamed_2
Genes (316): HOXB4, MAP2K2, FKTN, MRAS, SLC29A4, MFAP2, TTC34, SLC6A15, B3GNT4, GRAPL, ASTN1, HEYL, OPRL1, STK10, IFT54, VPS37B, NEUROD4, PVALB, ZNF821, ETV4, SPOPL, PDE10A, EN2, STK32A, ACP6, PRKDC, VRTN, LARP4, CRLF1, DHX37, GPR160, LZTS3, PTDSS2, UBIAD1, FDFT1, CRHBP, GAP43, C1orf21, LTBP1, MAP3K7, OARD1, ZNF777, PDZRN3, RARRES2, TTC9, SEMA6B, ADNP2, CAMK2N2, ST8SIA2, DOC2B, OGDHL, CHST14, ATF2, UTP25, SNU13, DHCR7, KIF3B, GJA4, CHRNA4, WLS, SDC3, PLPPR3, DRD4, NOTO, THPO, LMO1, TIRAP, YEATS4, PARD3B, CYP2R1, RHOJ, TMEM233, PIGU, CRKL, RNF213, DLEC1, STARD5, SNX33, EEF2KMT, ST6GAL1, SPRED2, SASH1, IL1R1, SPAG16, KCNG1, SAMHD1, DISP1, POMC, MAPKAPK3, WASL, PROK1, PFN4, AKAP10, TFAP4, RASA3, APCDD1, BCL2L13, HECTD2, SURF6, KAZALD1, USP53, SP4, MIDN, OLFML2B, ACAP1, TAC1, RBM12, EXD3, ARL2BP, BTNL2, SIRT1, CHRD, SYNM, TRPV4, SLC35F4, IL17RD, DCLRE1B, B3GAT2, ODAD2, ZFYVE19, NBL1, ENO4, FGF19, TBX6, ADGRB1, HOXA3, ATP10D, ZIC3, LRRC8A, PTGDS, GNAI3, MID1IP1, LSG1, ZSWIM8, BBS7, ATP2B1, PIK3R5, RASD1, LAMP5, PCGF2, BCR, LMX1A, NKRF, CHST15, CTXN2, PGAP3, CEP43, STMN2, LZTS1, PTPRO, RASL12, RABEPK, FBXW11, LUC7L2, PCDHGC3, SOCS4, CCDC126, PDAP1, GXYLT1, EPHA1, LHFPL5, ZNF692, OTUD3, SLITRK4, RDH5, KCNS3, OTP, FGF13, LEFTY1, RAC1, ETV1, FBXL20, MAPKBP1, CACHD1, PRDM8, SHISA9, TBXT, UBE2S, RGS3, TMEM266, PHF12, SMIM14, C3, GMDS, ZFYVE1, SLC39A12, PRICKLE1, FGF8, PCSK2, DEPTOR, GORASP1, FAM171B, TRPS1, TNFAIP2, RPTOR, WDR18, HOXA2, DMBX1, CPLX2, MKNK1, MAFF, EPB41L1, TRARG1, TDRKH, TMEM158, NLGN3, NICOL1, CYTH3, SEMA4G, ADCY2, CCNE1, BARX2, GFER, MAGI3, PHACTR1, RLN3, CCNJ, TFCP2, WNT5A, PADI3, CDX2, NR4A3, WNT8A, DENND5B, NSUN6, ZNF800, STK26, SMOC1, UBR7, GFRA2, CASR, CHST13, LRRTM4, MMP15, GFPT2, RSPO3, LITAF, TMC3, HOXA9, HOXB1, NPL, FGF1, TAT, LMBRD1, MSANTD3, FKBP14, CPLX3, SSTR3, KCNA2, PSMC1, CCL1, TCERG1L, TUBB3, IGF2BP1, PACSIN3, ADGRG5, GAS6, HOXA5, NIN, CDR2, DRAXIN, CCN3, ACSL4, RNF11, RHOB, NAV3, NSL1, TUBB2B, MYCL, HES4, CDX1, CLEC3B, SOX2, CNP, LSAMP, CNTN2, PUM1, TBC1D8, SEPTIN3, LRRC45, DCUN1D3, FAM169A, GUK1, AIRIM, CTNNA2, NRIP1, MLLT1, SDSL, SPPL2C, FAT4, NEK9, WNT3A, FGF3, TUBB4B, CASP6, BRINP2, PPP3CB, SPRY2, RORA, GAREM2, SMC6, CSMD2, TCF7, EVX1, NPBWR2, CSDC2, SORCS1, NTRK3, BMI1, SPTSSB, TACR1, ATP11A, SMOX, GJA1, RAN, MISO1

Column: 41467_2025_67491_MOESM4_ESM.xlsx-Table_S2-Unnamed_4
Genes (719): SFRP2, CFAP97D1, APLNR, PLP1, NLGN3, AMY2A, REM1, TAGAP, CRISPLD2, CFAP100, CACNA1D, MMD2, WNT9A, STEAP3, BFSP2, SYCE3, EYA2, SLC6A2, CNMD, CPEB1, PCMTD2, BOP1, NFASC, ST6GALNAC2, HESX1, PALMD, NARF, SOX3, CLDN5, SPSB4, FOLR1, VIP, RSPH9, GAS2, CDX2, PDGFB, NCS1, HOMER2, PHACTR3, RASL12, TNNC2, COLEC12, KCNMA1, PGC, PPP1R3C, KCNK5, KIZ, TRABD2B, EPHA4, MYO3B, NEDD9, ATP12A, GLI3, CAVIN4, CRYGS, CDC14A, HOXB2, TMEM196, ARF5, ACBD7, TUBA1A, CHRD, ODAD2, CMKLR1, KDR, PLA2G2A, ADGRG5, SLC30A8, SYP, PDGFRA, STOM, SYTL2, UROC1, C1QTNF6, HOXA5, FHL1, GPR149, PAK1, RAB26, ELAVL4, NOTO, ISL1, ZNF385C, CCDC148, MORN2, EGLN3, KIF21B, SH3PXD2A, LRIG3, SSTR4, SLC4A8, SPTSSB, GC, HBA1, GLIPR2, PCGF2, PIEZO2, EN2, WNK2, AGO2, C3orf70, MIXL1, KIF1A, JAKMIP2, AGTR2, NSG1, IGFBP3, F5, ADCYAP1, CCDC170, SRD5A3, LUZP2, TENM2, FAIM2, ARSG, GABRA1, TMPRSS7, RUNDC3A, DCN, CNTN2, LRP1B, NSG2, DAZL, CDK7, EPC2, EHBP1, P2RX6, AGT, CD320, HES5, THEMIS2, CH25H, DUSP14, CHRNA10, NEGR1, VCAN, CACNG5, PGA3, P2RY6, RAB36, FOXC2, GLP1R, TPPP3, MYC, TUBB3, DEPTOR, NBEA, IGSF21, LBX2, TRHDE, AQP12A, JPH3, CLIC2, PIH1D2, PKD2L2, SEPTIN3, PHKB, SKAP2, NKX2-1, ZFHX4, GRIK1, METAP1D, RHOQ, NRN1L, BIRC7, HTR1B, TNFAIP2, ARHGAP45, LBH, CHODL, BRSK1, TBX20, BTBD17, FAM237A, LAMP5, FAM171B, FAM43B, B2M, ROBO1, CDH5, SEMA3F, MYL4, NTN1, RELCH, NKAIN3, PRLH, TCF21, HOXD4, RTN1, SSBP2, ANKRD33, LMO3, NICOL1, GSG1L, ISLR, FHOD3, MYO3A, SHISA2, GPR21, LTBP1, VEGFA, CHRNA4, DCX, KANK3, ASS1, TMEM158, IL20RA, MYL1, ASTN1, MYCN, NTS, GFRA1, PAX7, GAP43, NETO2, DPYSL4, OLIG2, GLS2, SLC15A1, RFX4, SSTR5, PHF24, SLC26A4, LGI1, SIX1, SPOCK3, SOD3, IFT38, FAM91A1, HBP1, EDNRB, TNR, HOXB5, PEX11A, EBF3, CCR7, LRMDA, SNAP91, RASSF9, PTX3, PADI1, RIBC2, MAT1A, TMEM243, PPEF1, GDPD4, E2F3, RPP25, GUCY1A2, CFAP418, LARP1B, HTR7, SOX10, VSX2, KCNC4, BCO1, DIPK1C, HOXA2, LHX8, CDH6, KANK1, IFT140, PDZRN4, GRIN3A, GABRA3, LAMA5, TMTC2, ANO6, KLF2, CYP27C1, RAX, SOX11, MARCHF3, NDP, FGFR1, CALCA, VSTM4, NTRK1, LMX1B, HPCAL1, OPTC, KPNA1, SORCS1, KRT14, EPHA7, CD247, STING1, SMCO4, ZBTB47, B3GALT5, TBR1, FGFR2, PROX1, RHOBTB3, NEXMIF, ACSM3, HOXA11, TSHZ3, NTN3, MYBPC1, GNLY, ADH6, CABP4, CA2, KLHDC7A, GPX8, TCTN1, GABRB2, SLC29A4, PHACTR1, CLVS2, TMEM268, ITGA6, HBZ, ITPRID2, FLT1, ADGRG6, PLCH1, HOXA1, ADRA2B, LRRC31, RASSF2, CHL1, FNDC4, RAC2, LRRTM4, ITGB3, ADGRL3, PPP1R17, ALDH1A3, MESP1, KCNA10, CDH2, FEZ1, IL17RD, CSRP2, FLI1, TMEM229B, TBXT, HOXB4, ESPNL, DLX5, TENT5D, ULK1, MAL, PADI3, CLCA1, SCD5, GASK1B, MMP24, ELFN1, ANKH, IRX6, FGB, POMC, TRARG1, FAM184B, CBLN1, RABGAP1L, MAP3K13, DIXDC1, CA9, SALL1, GJB6, PMP22, CRYBB2, HOXA6, F2, ANXA1, WNT6, AKAP19, SLC16A5, SOX5, NKX2-2, PDE10A, RARA, LRRC4C, LMOD1, FBLN7, FAM124B, MITF, GLRX, CALB2, ACTN2, PTPRT, HOXA9, GSC, HAPLN3, CALD1, ACAN, CLEC19A, AMPH, FECH, EEF1A2, IRX1, IRX2, FYB1, UBE2QL1, GBX2, SLCO4A1, MAST3, LINGO1, S1PR1, DLX6, TPCN1, PLAT, CDH20, PCDHGC3, NFIA, VWC2, CSRNP3, LCP1, TGM4, EGFL7, ELF5, CFAP126, CACNG4, KDM7A, PDCD4, SMPD3, STMN2, SERPINF1, CYP26A1, NKX6-2, INHA, ZIC5, LIPA, PTGS1, NOX1, AGBL1, PRSS12, RASGEF1B, DRD4, MIMS2, ROR1, TOX3, SLC16A2, SAMD4B, RFESD, MYLK2, STK32C, THY1, MAFA, EPB41L4A, VSTM5, ARMC2, FRZB, BMP5, NEURL1, GDPD2, KLHL6, CSF3, FBLN2, MICAL3, NTRK3, HOXB7, OTX2, ASPHD2, LRTM2, ITGA2, HTR4, MEOX1, PTPN13, KCNB1, L3MBTL3, CACNA1E, SNCA, SCGN, CYP2W1, NCAN, SERPINA10, RGS14, GP1BB, ALDH1A2, COL9A2, CFAP144, KCTD1, HTR2C, HOXA10, SST, NGB, ARHGEF10L, CACNA1H, ZEB1, GAREM2, CXCL14, CSMD3, PHEX, CD34, CMTM4, CEP15, COL1A2, GLDC, GALNTL6, HOXB1, RUNX1T1, FGG, MAOA, TAGLN3, C1QTNF5, STX3, MATN4, MEIS2, CNIH3, HIVEP3, SIPA1L2, CDH13, EBF2, GAL, NKAIN4, ABHD8, PLXNB3, RFX3, AHSG, ST3GAL4, GUCA2B, TCF7, APCDD1, HACD1, RAP2C, PCYT1B, BPIFB2, CYP1A2, SLIT1, DRC1, F2RL3, SYNDIG1L, SPATA17, VGLL2, ENG, RIMS3, DGCR6, WDR86, HOXA7, TMOD2, TBX6, CSDC2, ZEB2, VGLL3, NEU2, ENPP6, FRMD3, TBC1D20, HOXA4, DLX2, FGA, FAM81A, SYT12, DACH1, ETS1, EOMES, APOD, AGRP, DIRAS2, NKX2-6, SYTL3, SFRP1, MBP, PRKAA2, ZCCHC24, MYL3, IL18R1, TAGLN, MRC1, ADAMTS17, SLC35E3, TNNI1, DZANK1, NKX2-5, OTX1, RCSD1, CACNA1G, EVX1, CARF, IFITM10, ARHGAP15, DIPK2B, NEFM, ST8SIA2, LIMD2, MAP1B, CBFA2T3, DCLK2, ZMAT4, PRRX2, CCND3, PATL2, GPC3, TMPPE, GRPEL2, FGF13, CPN2, LMO2, SPOCK1, SLC60A1, DUSP5, BLOC1S6, BOK, TNRC6C, GATA3, DISP3, SCN8A, PCSK5, SAMD10, CRISPLD1, CITED4, GPSM2, SCARA5, BHLHE40, RARRES2, CD248, MYLK, PITX1, SMAD6, NCAM1, MCF2, BTK, USP44, KIT, S100A1, ISLR2, NRXN1, ZIC1, MCTP2, SCG5, GNG2, DNAAF11, PRRX1, TMEM108, FABP2, FCRL4, ACE2, TMCC2, CRTAC1, ST3GAL6, ZNF385B, ADAM19, GDAP1L1, XYLT2, HAND1, RSPH1, SNX20, MSANTD1, RAPH1, HOXA13, EMP1, TRIM9, LOXL1, SAMD14, AJAP1, PTGDS, BRINP2, ATF3, TAL1, TTC9, MAPK10, TM4SF18, FUT9, ROBO2, CCN3, WNT3A, ELMOD1, CNTF, NAV3, LRRC74B, ITPR2, IGDCC3, GCHFR, AP3B2, FSTL4, SP8, PLEKHO1, ASIC4, GRK5, SMOC1, FXYD2, SDSL, LYPD1, KLHL14, PRRG3, DPF3, SIX3, RBFOX3, TMEM47, EPB42, PANK3, CAPN8, CNTLN, NLGN1, CXCR4, FGF18, ADGRB3, CASZ1, PTGES, ANGPTL3, NIPAL1, PAX6, DIP2B, KAZALD1, CFAP58, STEAP4, GALNT14, CP, CTNNA2, GLI2, CMTM8, LFNG, SCML2, F7, SLC32A1, SVOP, HAND2, TSPAN32, TP53INP1, WNT5A, MAP6, C1QL2, ENTPD1, SERTM1
